Paper: PMC11565751
Gene lists read by software from the paper's tables and supplementary files (Rummagene). Names were converted to human gene symbols, whatever the organism studied; row order is not kept.

Column: media-1.pdf-3-BMP4
Genes (55): ADAM12 BCL2 BOC CACNA1S CACNA2D2 CACNG2 CAV3 CDON CHRNA1 CHRND COL19A1 DDX17 DMPK DNER DOK7 ELN HDAC9 HLX HOXD10 IGF1 ITGA7 KLHL41 LRP4 MAMSTR MEF2C MEGF10 MEOX2 MSTN MUSK MYF6 MYL6 MYOD1 MYOG NMRK2 NOTCH1 NUPR1 PDZRN3 PITX1 PITX2 RBM24 RXRG RYR1 SIX1 SIX4 SKI SMYD1 SOX8 SRPK3 SVIL UNC13A VGLL2 WNT10B WNT3A ZBTB18 ZFHX3

Column: media-1.pdf-4-MYBPC2
Genes (10): ACTN2 MYBPC1 MYBPH MYH8 MYL1 MYL11 MYL4 MYOT PDLIM3 TTN

Column: media-1.pdf-5-SNCA
Genes (55): ABI3BP ACHE ADAMTS10 ADAMTS12 ADAMTS19 ADAMTS2 ADAMTS6 ANOS1 BMP4 C1QTNF5 CASK CHL1 COL19A1 COL21A1 COL23A1 COL26A1 COL27A1 COL4A6 COL5A1 COL8A2 CRTAC1 CST3 EFEMP1 EGFL6 ELN EMID1 FBN3 FGF9 FLRT3 GPC4 LAMA1 LAMA2 LAMA4 LAMB1 LTBP1 LTBP2 LTBP4 MGP NAV2 NID2 NPNT NTN4 RUNX1 SMOC2 SPOCK2 SPOCK3 SPON1 TGFB1 TGFBR3 TIMP1 TINAG TNXB VWA1 VWC2 WNT11

Column: media-1.pdf-6-TNNI2
Genes (8): ACTA1 ACTC1 ACTN2 MYBPC1 MYH3 MYH8 MYL1 TNNC2

Column: media-1.pdf-7-C1QL1
Genes (39): ADAMTS14 ADAMTS17 ADAMTS18 ASPN BCAN CILP2 COCH COL12A1 COL14A1 COL22A1 COL5A3 COL6A6 COL7A1 CTHRC1 EGFLAM EMILIN3 GPC2 ITGB4 KERA LAMA3 LGALS3 LOX LUM NTN1 OGN PODN PTPRZ1 RELN SLC1A3 SPARCL1 SPOCK1 THBS2 THSD4 WNT10B WNT2B WNT3 WNT3A WNT7A WNT9A

Column: media-1.pdf-8-COL8A2
Genes (55): ADAMTS2 APLP2 CCDC80 COL14A1 COL15A1 COL18A1 COL21A1 COL24A1 COL26A1 COL4A1 COL4A2 COL4A4 COL4A5 COL4A6 COL5A1 COL6A2 COL9A3 COLGALT2 CSGALNACT1 CST3 DDR2 DPP4 EGFL6 EGFLAM ENG FBLN1 FOXC2 GPM6B GREM1 HPN KAZALD1 LAMB2 LAMC1 LGALS3 LOXL2 MMP14 MMP2 NID1 NPNT P3H3 PDGFRA POSTN PXDN RAMP2 SERPINF2 SERPINH1 SFRP2 SH3PXD2B SOX9 SULF2 TFAP2A TGFB2 TGFBI THSD4 TIMP2

Column: media-1.pdf-9-DDR2
Genes (12): ADAM9 COL14A1 DDR1 ECM2 FN1 ITGA1 NID1 NID2 PAK1 PDGFA SERPINH1 SPARC

Column: media-1.pdf-10-COL8A1
Genes (55): ADAMTS10 ADAMTS12 ADAMTS19 ADAMTS2 ADAMTS4 ADAMTS6 ADAMTS7 BMP4 C1QTNF5 CASK CCDC80 CD248 COL15A1 COL21A1 COL24A1 COL26A1 COL4A1 COL4A5 COL4A6 COL5A1 COL6A2 COL8A2 COL9A3 CST3 EGFLAM FBLN1 FBN3 FLRT3 FN1 GPC1 GPC2 GPC5 HAPLN1 KAZALD1 LGALS3 LOXL2 MFAP2 MFAP4 MMP2 NTN1 PODN POSTN PTPRZ1 PXDN SFRP1 SLC1A3 SPOCK1 SPOCK3 SPON1 SPON2 TGFBI THSD4 TIMP2 VWC2 WNT11

Column: media-1.pdf-11-GUSB
Genes (6): AGRN GLB1 GPC4 GPC6 NAGLU SGSH

Column: media-1.pdf-12-ADAMTSL4
Genes (11): DDR1 ECM2 GAS6 MMP1 NPHS1 OLFML2A P3H2 PLOD2 SNCA SPOCK2 WT1

Column: media-1.pdf-13-ERBIN
Genes (55): ADAMTS1 ADAMTS15 ADAMTS9 ADAMTSL4 AGRN C1QL4 C1QTNF7 CCBE1 CHI3L1 CILP CILP2 COL14A1 COL18A1 COL4A2 COL4A4 COLEC12 CPZ DAG1 ECM2 EFEMP1 EGFL6 EMID1 EMILIN2 ENTPD2 FBLN2 FREM1 FREM2 GPC4 GPC6 LAMA1 LAMA2 LAMA5 LAMB1 LAMB2 LAMC1 LAMC3 LGALS3BP LTBP2 MAMDC2 MMP1 NAV2 NID1 NID2 NPNT NTN4 P3H2 SNCA SOST SPARC SPN SPOCK2 TFF3 TFPI2 TGFBR3 VEGFA
